Paper: PMC7344144
Source: Rummagene, which extracts columns of genes from supplementary tables. Genes are given as human symbols even where the study used another organism, and not in the table's order.

Column: fcell-08-00534.nxml--SEs-targeted_genes
Caption: mainly focus on integrating the findings of the emerging studies on SEs (shown in **Table 1**)  Summary of the researches about the SEs in bone-related diseasesMYC, STAT3LIFBCL11B, GLG1MEIS1CCND1EWS-FLI1TBXTIRF4, FLI1MYCRANKLSOX9, SOX6, SOX5BACH2HMGB1
Genes (9): BACH2, CCND1, EWSR1, HMGB1, LIF, MEIS1, MYC, TBXT, TNFSF11
